Paper: PMC10630423
Gene lists read by software from the paper's tables and supplementary files (Rummagene). Names were converted to human gene symbols, whatever the organism studied; row order is not kept.

Column: 41467_2023_42491_MOESM4_ESM.xlsx-Supplementary_Data_12-Unnamed_5
Caption: panel capturing genetic diversity from 79 European populations from five population genetics studies: the **1**  Supplementary Data 1-14
Genes (17): BICD1, CHRNE, GABPB1, GRM8, HERC2, MAP3K19, MCM6, MVD, RAB3GAP1, SERINC5, SLC9A8, SPTBN1, ST8SIA1, THSD7B, TMEM131, ZAP70, ZRANB3

Column: 41467_2023_42491_MOESM4_ESM.xlsx-Supplementary_Data_13-Unnamed_5
Caption: panel capturing genetic diversity from 79 European populations from five population genetics studies: the **1**  Supplementary Data 1-14
Genes (16): ANKS1B, ARAP1, ARID1B, DSCAML1, HNF1A, JHY, MAP3K20, MCFD2, NQO2, PRKN, PTPRD, RP1, SLC39A8, SMARCA2, UBE2E2, VWA5B1
